Gene lists read by software from the paper's tables and supplementary files (Rummagene). Names were converted to human gene symbols, whatever the organism studied; row order is not kept.

Genes (2375): ACTR3 OXSR1 SOD1 YWHAQ PRPSAP2 GNPDA1 RPSA ROCK2 SUSD2 SMC1A CALM1 ATP5IF1 CMPK1 MACROH2A1 GBF1 PSME3 RPL18A TUBB3 TNC UCHL1 MED4 HNRNPDL AQR PDCD6IP PUM1 PCNA HSPE1 FABP3 KIF1C MCM4 PDHA1 GNS KANK3 SAR1B CYBB ATP6V0A1 RPS20 SLC16A3 GIMAP4 PPP2R2A ALDH4A1 CTSC NMD3 PARP14 TKFC PPP1CA PRPF4 SND1 SFPQ WNK1 ALAD ALG1 CGN DKC1 EIF2AK2 APOA1 EPCAM TRIM25 NIBAN1 TINAGL1 WASHC2C DMBT1 HSD17B12 CTTN GNB1 HSPA1B SRRM2 SDHB MTDH RPS6 NUP35 GPX1 AKR7A2 ENO2 USO1 SERPINB6 RAP2B PTGES3 EIF2B3 RTN4 H2AC6 TOP1 UFL1 RPLP0 CLINT1 TPP1 ATP6V1E1 RPL17 RAC2 GNB4 PNN ARHGAP18 COMMD3-BMI1 PSMA7 UBR4 EPDR1 LRRC47 TARS1 LDHA TES PRDX4 TOR1AIP1 SIPA1 ADH1B RAVER1 PLOD1 POLR2B CTNND1 MYBBP1A ASAH1 HBB CRLF1 CFB RPL14 STOM SRPRA CAPNS1 ANXA11 ALOX5AP BZW2 INF2 SRP72 PCCA C3 PFKFB2 PES1 DYNLL1 SPRYD7 GDPD3 ALDOC IGF2BP3 SKP1 ASCC2 RING1 ADK MCM2 CAPRIN1 SERF2 C8A ATP2B4 ITGA3 THBS4 SPTB PAFAH1B2 RDX MAP4 CORO1A SUPT16H QKI HIBCH ARPC5L SPTLC1 RPL9 TAF15 RPL28 OGDH IGLL5 JCHAIN CLPX GAA SEC23B FBP2 PDLIM5 MYL12A TACSTD2 CNN2 ERP29 DPYD VAPA CORO1B C4BPA VTN NPC2 HACL2 HK1 ANXA4 RAB8B NF1 TIMM13 RPL5 RPS26 ASS1 FLOT2 RBM4B SEC22B PDCD5 APOM GLG1 MTAP ARSA DDX1 ARL8A PRELP SLC25A5 PDIA3 ACOX1 SPARC RAB25 ARGLU1 SEC24C LGALS3 DENND2D EIF4E2 EVPL THRAP3 COL5A1 STXBP2 PTBP1 CD55 TOMM40 NSMCE3 KIF2A CTSG KPNA3 CHMP4B POR PMPCB PRRC2C HSP90B1 SP100 SCPEP1 DDT EIF4G2 RPS4X ARPC4 SLC25A13 PARP1 ADH4 PPP2CB AP2S1 MESD HINT2 VPS4A ANP32A PRKAG1 MAP7 PCK2 DYNC1LI2 ABRACL H1-5 FUBP3 SCEL RIPK1 RACK1 EIF4A1 SH3PXD2B IQGAP2 FBXO6 NDUFS3 PAICS OGN CDC50A EDF1 TRIP11 LYPLA2 GORASP2 GBE1 DDX24 C1orf116 IGFALS HSPA6 COX7C NDUFV2 ECH1 MAN2C1 PSPC1 SNRNP70 LBR SERPINB1 DTYMK VAMP8 FLII ACTN4 SCRN1 LAMC2 TGFBI OAS3 EZR PARK7 GSTA1 DARS2 BCAM IFI30 EEF1D DHRS7 BPI COXFA4 DNAJB1 COL6A2 PGLS PKM NDUFB4 PDIA5 DYNC1LI1 WDR1 DCN NID1 CALR NPLOC4 OXCT1 CYB561D2 CPSF6 CAMP PRG3 LRG1 GLRX5 ZMPSTE24 F2 PPA2 TNS1 DMAC2L RPRD1B KIAA1217 CTSH UTRN TF DDX42 SPTA1 SERPINF2 HNRNPAB NPEPPS CHP1 SH3GLB1 ATAD1 EIF3B MIA3 ANAPC4 HTATIP2 ARPC3 RPS5 HADHA AP3S1 FABP1 CNOT12 YWHAZ HGS PEX19 RNF213 PCOLCE PA2G4 RUVBL2 USP15 FLNB AHNAK RBM17 CNOT1 MRPL50 NCK1 PAFAH1B3 FKBP5 ACOT13 RBP4 NPC1 OSBP RAN PDF NCKAP1L GCLC HSPB1 SUCLG2 TMED3 DNAJC19 HNRNPUL1 MAP1S DLG1 SEC24D CD163 IDH2 UBE4A BRK1 PRG2 AGR3 GGCT PREP CFH RAP1B LTBP1 HK3 GANAB YIPF5 TMEM43 FCGBP TP53BP1 SLPI GLUD1 GAPVD1 EIF2S1 FHL1 SLC25A10 MFN2 PPP1R7 FUCA1 RER1 WFS1 EIF3D NDUFA7 REEP6 AGT RAB31 KANK2 COPS3 GBP1 QSOX1 RTN3 RPS12 CPT2 ATP6V1B2 ACSL1 LPP CEACAM5 SNRPN EFEMP2 LARP1 SSH3 DNAJC13 CSNK2A3 NOP2 LSM14A EEF1B2 AGFG1 ALG11 FUBP1 XYLT2 CERS2 SSRP1 RPL26L1 FTL COPS2 BAG3 RBMXL1 MOGS PRRC1 NME1 SCRN3 MET AQP1 APOE LAMA5 TTR DHX9 UBA3 RPS6KA3 S100A4 DAP BGN PPCS RPS3A RAB10 CD2AP SNRPD3 TUBA1A NDUFS6 HNRNPH1 TRIM56 PTMA CNN3 RBM15 CPT1A MRC2 PFDN5 SPTAN1 RNASE1 PABPC1 NCKAP1 MYH9 SPR HNRNPA2B1 ERI3 CYFIP1 RPS16 SMARCE1 HIP1R DDAH1 LIMA1 TRIP10 EIF2S3B SLC75A1 MLEC ANKFY1 NAGK NUP93 VDAC3 UAP1L1 VWF CYB5R1 HEATR1 GPNMB HEXA PPIG TBCA ILKAP PTMS DES RPA1 AGPS C6 DDX3X CD44 STAT1 HSPA9 LCP1 RAB14 PSMD14 LAMB3 UBE2N PGRMC2 CDK5RAP3 RBM10 PSMA1 COPB1 TSC1 NDUFAF4 UBA7 ACO2 DSG2 ACOT7 TIMP3 CAND1 H6PD COPB2 FARSA YES1 SERPIND1 DLAT CCDC87 STRAP GNAS GPI LSP1 PRXL2A ALDOB ACAT2 ITGAM EEF2 GFPT1 CNP TRA2B TRIM21 PSMG1 COTL1 NDUFS2 CCDC9 BAZ1B ACAD8 GAK LSM12 ABCD4 RBM8A ESD PSMB5 HSPG2 ARPC5 FABP5 TRIM28 PCBP1 MARCKS CTBP2 METAP2 PAFAH1B1 ZCCHC8 TFCP2 AP2M1 TIMCC PABPC4 TTYH3 TIMM8A CTBP1 NCEH1 SAFB2 ASPH GLRX PKP3 RPS27A MYH11 CA3 PLCG2 RUSF1 FASN SUN1 CAD PDIA4 PRPF6 HIP1 HIBADH VARS1 LTF LEMD2 AGO1 AHCY PSAP ELOB DCTN1 KTN1 TUBB2A UGP2 C9orf78 APIP OCIAD1 AHCYL2 SFTPB PFDN2 CRIP2 NAPSA CHMP1B LSM8 LCN2 MCM5 NAT10 VSIR MT-CO2 SNX12 ARFGAP3 API5 ABCA3 MBNL1 CTSD SLC25A3 CDC5L PGM3 ACTR1A OAT GNAI2 RCHY1 LASP1 PEG10 MRC1 BAZ1A SNRPD2 PITRM1 SDR16C5 PPP2R1A PLTP CELF1 GMPPB RTRAF SMCHD1 EIF5B PGAM1 PON1 CD99 VPS41 HINT1 MSLN EIF2A SPAG9 ITGA1 LMOD1 SYPL1 RAB5B NIT2 SLC25A12 RAD50 FBLN2 SF3A2 AGRN SCAMP3 FAM241B HBA1 CCAR2 TM9SF4 CLIC1 NID2 CAVIN1 JUP YWHAG ACOT9 PSMD12 NOP58 RCN2 PLG ASPN PGM1 VAMP3 CPNE1 IMMT SETD7 NRBP1 HS1BP3 EML4 PON3 PCYT2 UBA52 PSMB6 DCPS MACF1 GC IARS2 IFT54 SEC24B IPO4 LMCD1 APEH PRPS1 MIF TRAM1 CDC42 ENPP4 KIF5B ARMC10 BCS1L ATP6V1H MNDA SRP14 SORBS1 ATP5F1A PSMD9 CCDC127 GSR VCP MYO9B ARPC1B GMFG CSNK1A1 ATL3 SLC25A6 ARFIP2 SLC2A1 SLK NUDT21 RBM25 CAMK2D CWC15 CNBP RPL23 TM9SF2 GXYLT1 OLA1 EPN3 NIP7 PALLD GRB2 TNPO1 CCS CAB39 SEC13 CD109 YLPM1 RMDN3 CAPZA1 PON2 COX7A2 DUSP12 IQGAP1 PSMC3 FCHO2 INTS13 MCU WDR5 EIF6 DDX18 BPGM S100A6 A2M ZRANB2 RNF5 BRIX1 HNRNPU DNPH1 COL18A1 ACTA1 USP7 HCCS LSR ETHE1 CAPN2 PLXDC2 EHBP1L1 SQSTM1 MRPS26 GLB1 ALDOA PPOX TRMT112 SLC12A5 ALDH18A1 BACC1 MGST2 STING1 ILK COL1A2 SRSF4 MCM7 ATP13A1 ERP44 TRIP6 SRA1 C9 AHSG UQCRC2 OPA1 UBA6 PSMB3 CARHSP1 GRPEL1 AP3B1 UFM1 DARS1 FUNDC2 AARS1 PECAM1 FKBP4 MMUT TNS3 RPL24 CLCN7 GAPDH SARDH NRP1 CSE1L ALOX5 GRN SPTBN2 AK2 SPTBN1 ITGAV TMEM63A DHCR7 DNM2 C1QA LTBP2 BSG RPL12 NEDD4L JMY CDK5 PRKCD BAX SCP2 CD14 P3H1 ENTPD1 INPP1 TKT FBLIM1 NCOA5 GMPR2 NIBAN2 PCCB RPS27 BIN2 EIF3C SYNGR2 DPM3 ITIH1 STMN2 SYNJ2BP-COX16 SYNCRIP TAP2 B4GALT1 DSTN CSTB ARFGAP2 S100A9 ZC3H14 TST HSPB6 IFI35 ITGA2 SLC12A9 HDGFL2 CCT2 RPS23 DNAJC9 PDIA6 ADSS1 APEX1 SCYL1 MEMO1 NIPSNAP2 HPCA BTF3 CEBPZ GPATCH2 PCNP VPS29 RARS1 ALYREF HNRNPA3 TBC1D22A RAB7A HSD17B11 ARL8B RAB11FIP2 IAH1 TUBA4A DPP3 TYMP SUN2 SLC7A5 PTPN1 GTF2I UQCRH CALU PMPCA PPL PIGT CRTAP PYCR1 TCOF1 SNW1 CCDC51 YARS1 TBC1D23 AK4 ITIH4 LRP1 EARS2 H4C1 MPST FNBP1L SELENBP1 MAGT1 MAT2B ADSL MRPL44 CYB5R3 ARL2BP USP8 DPT PEF1 U2AF1L4 QDPR LYPLAL1 MYDGF SLC4A1 GCN1 ANKZF1 HAO1 UBE2L3 P4HA1 PSMA3 ANKRD22 IDI1 TARDBP CKAP4 DCXR ATP1A1 PRKCZ APOBR GGT5 NUP210 VKORC1L1 PMVK PDP1 ATXN2L PLAC9 IPO7 SIRT5 PDLIM1 C1QC DEFA3 STAT3 HOPX MAPK1 CIRBP RPS25 FBP1 DDX39A AFG3L2 MYO1C CFL1 DIABLO KARS1 SNX1 CUL4B SCAMP1 CLTA HPRT1 UBA5 BLVRA PLS3 ABCD3 RPS2 RPS19 EXOSC10 ESYT2 RDH13 XPOT NOMO1 ACIN1 EEF1G NCBP2 IRF2BP2 DHX15 PLAUR EPPK1 GNA13 PPM1B MT-ATP6 ICAM5 IVD STUB1 EMILIN1 PRKACA CRYL1 CCT4 SORT1 DDX46 ALDH6A1 PSMA6 PDCD6 MAN2B1 FKBP9 FMC1-LUC7L2 SYNPO2 NUP205 DSP LDHB DDX21 RAI14 CANX CD2BP2 PIGA COL1A1 SMS GALT RPL19 PRDX1 SEC31A PPP6C LSM2 MCM6 RPL10A SOD3 PLXNB2 TCERG1 SCIN NME3 GDE1 PSMD13 IGF2R FAM120A HDLBP HCK MAGOH CPSF7 SLAIN2 RPS9 APOH TPR COPS6 RRP12 SFXN3 PTGFRN RPL38 RAB5C SNRPA1 STXBP3 SAP18 GSPT1 DHCR24 MPRIP MYCBP ARHGDIA APP FBLN5 H2BC14 STMN1 PDCD4 DOK1 SHMT2 CEACAM6 DNAJB2 GFM1 ALDH3A2 CAVIN2 NUCB2 SPINT2 MMS19 AHNAK2 RAB8A DBN1 SSR3 PFAS MFAP2 CAT CAPN1 RPL22 COX5A CCDC6 DPP7 HSPA8 PLAT RO60 NADK2 GMPS EPB41L3 AP1M1 ARHGEF7 MACROD1 DNAJB12 COL12A1 NSF S100A11 TMED7-TICAM2 RPL27A CDH1 ADH5 SFTPA1 SSR1 RPS13 PSME2 CALD1 MAT2A ADO PPP3CC CDKN2C HDGF IMPA1 PRKD2 PIGR PGD MTOR EPHX1 COX5B MBOAT7 AP3D1 VPS16 SEC61B TMEM205 LYZ RPL7A PACSIN2 PHGDH CTSZ ACTG1 TOM1 HSPE1-MOB4 AIP EIF4A3 EFTUD2 IRGQ RTTN CPNE3 SUPT5H CCT3 ZFYVE1 DPYSL2 ENDOD1 TXLNA TPM1 ABHD14B HP SRSF11 COASY MAPK14 ADD1 CIB1 TCP1 STAT6 RETN TRIP13 PPT1 AGXT FXR2 ICAM1 UBAP2L EIF1AX CD59 NT5DC1 PSMC4 CAVIN3 SERPING1 RBCK1 CASP1 TFPI2 COPA CRAT SH3KBP1 HEBP2 LIG3 PYGB FN1 TMT1A NUMB KHSRP TP53I11 MYO1B SEC16A PDXDC1 AP2A2 TWF2 CA2 VPS18 ECPAS ISG15 RPL3 CNN1 BROX SRRT LPA YWHAH SCAMP2 ABI1 ZC3HAV1L ELOC FBLN1 PRKCSH IGF2BP2 CTSA RUVBL1 FGB NEXN RBMX LAMA4 CCT5 MCM3 GMDS GNG5 IFIT3 GIMAP1 MPZL1 RTCA NSFL1C SNX6 RFT1 H2AC21 MUC1 ZYX RNH1 XAB2 NUP214 HMGN4 HFE FMR1 DNAJC10 RUFY1 RPA3 AP2B1 TBXAS1 ISYNA1 MAOA CKB GFUS LRATD2 ETFA CEP131 DDX19A SPRYD4 ENG SHTN1 RAB1A MVP S100A8 ATP2A2 CACYBP LGALS3BP BLVRB TUBB4B ACACA PHF5A NDUFB11 PDS5A ACSS1 RAB23 SNRPG MSH2 DDX31 ALDH1B1 HSDL2 SPRED2 ACLY RPLP2 HADH NNT PSMB8 CMBL RNPEP NAXE LGALS8 NCLN SNCG ALG2 LAP3 ACTN1 RANBP1 LSM6 HNRNPD ACTL6A OSBPL3 TMEM106B PFKL ORM1 TPMT CCDC124 PPP1CB RAB11B LAMB1 PGRMC1 NDUFA9 AGR2 SH3BGRL3 CA1 CP YWHAB TPBG SLTM LPCAT1 SF3B1 DGKZ IK NHERF1 VWA5A ORM2 CLIC4 ALDH1A1 TMED2 NUDCD2 CROCC HCFC1 TIMM50 PAPSS1 CNOT9 SMARCC2 PRPSAP1 ITGB1 MPO SPATS2L SRSF1 LGALS1 ATP5F1B CRP TRRAP ARF4 LMNA TBCB ITGB2 NAE1 FTH1 ETFDH ITIH2 RTCB BORCS6 CLIC2 PPBP ACP1 REL SLFN5 STOML2 RBM28 UNC13D TPD52L2 PTPN23 RSL1D1 GPX4 EXOSC9 NANS TUBB TUFM LRPAP1 MYLK HLA-DPB1 SRSF3 ATP6V1G1 SLIRP RAB24 IMPDH2 NDUFV1 PPM1F APMAP MYL9 DEK SAMM50 ATP5PD ARHGDIB NES CFAP20 GLS EFEMP1 PDLIM3 REEP5 ENO3 SF3B6 IRF2BP1 RPN1 PUF60 SYAP1 NPTN ECHS1 FMO5 ANXA1 TPI1 SET GNL3 CCDC91 PALM2AKAP2 CFL2 STAG2 TPT1 RARRES2 THBS2 ENO1 EIF3H SRC EML2 HNMT ADAR GTPBP4 C4A ANXA2 CD9 SSB MMP9 SRP9 ANK2 MYO1G CCT7 IL4I1 NUMA1 RRAS CHD4 CLIC3 PPM1G ATP6V0D1 PPIB AZU1 PSMC5 FGG APCS SF3A3 SELENOS TOP2A HSP90AB1 NUP133 UQCRFS1 CDC27 ZC3HAV1 STK3 SFXN1 GSTO1 NAP1L1 CRYZ DIAPH1 SRI CLASP1 SMU1 PSMD3 HLA-A G6PD COL4A2 SSBP1 COA3 LRPPRC EMC1 PLIN3 C1R NAP1L4 APOC3 ATP5MG THUMPD1 PSMB7 LAMA3 THOP1 GPD2 RANGAP1 GSTM2 FABP4 ARPC2 TRMT61A RPN2 CSTF1 TBCE IRF2BPL RHOT2 DDX47 LUC7L3 MFAP1 STAT5A BPHL U2AF2 PRDX3 DDX39B NCBP1 PSMB9 CSTF2T BST2 CISD3 GNG12 RPS10 HSD17B10 GNB2 CYRIB THYN1 ELMO1 ANKHD1 GOLGA3 FMOD ERGIC1 NUDC HOOK3 MX1 EPB42 PTGR1 RNF185 C1S IGFBP4 RCC2 CD47 IFIT1 RIC8A CAP1 RPLP1 A1BG H3C15 TOMM70 AP2A1 DPP4 ATAD3A LAMP2 DDOST DDX23 CASP4 NUCB1 TPM4 MYOF ERAP1 LMNB1 EHD2 RALY FAHD1 MPC2 HNRNPL SEC61A1 SCRIB SLC25A24 SLC1A5 KLC1 FERMT2 ARL1 HK2 ARHGEF2 COPG1 CLIC6 ABHD12 RPL15 PPA1 UBE2V2 UBE2M CAPZB KPNA2 FSCN1 RAB13 MTA2 HARS1 STK24 GALNT2 MTCH2 RBM47 PLIN2 ARPIN-AP3S2 EIF2B2 IFI16 EIF3E RELCH BOLA2 IST1 SCO1 RSU1 TSSC4 PYCARD TECR BABAM1 COL14A1 EIF4H POLR2E SDHA MSN ACADSB SHMT1 CCN1 EIF5A PSMD4 FCN3 H1-0 PSMD1 LUM ISCU BCL2L13 RALA WDR18 TRIM38 ZNF362 KNG1 PRKCA NUFIP2 GALNS GOLIM4 YBX1 CFI PFDN4 GGH HSPA5 PARP9 SBDS MGP LACTB2 PAK2 FHIP2A VPS35 SF3B3 TJAP1 AASDHPPT TUBB6 VAPB RAD21 DPM1 TMOD3 FAF2 ETFB DYNLRB1 STX12 FARSB CTPS1 STRN3 AKT1 RPS18 RPL11 DRG1 SERPINF1 ASNS PSMD5 PTER SLC38A10 CYP27A1 SORD AKR1B1 UPP1 TMEM41A UGGT1 PSMB2 CAST IFIT5 DBT F13A1 HTRA2 ASL MDH1 IGFBP3 FN3KRP QSOX2 KCTD12 TSTD1 PCMT1 PARP4 TPP2 EIF4E MFAP4 PAXX CAPS CCAR1 PLEKHO2 PSMD7 MUC5B PFKP ARCN1 CPVL CPS1 ALDH9A1 PDLIM2 IARS1 NONO PSMD2 STAT5B ISOC1 PDHB EIF3A CLPTM1 GALK1 DPYSL3 DDX5 H3-7 DYNC1H1 LMNB2 HACD3 ME2 ANXA3 LXN TOMM6 AHSA1 RPS6KA1 ERH HNRNPA1 PSMD11 EMD EIF4G1 CAV1 SRSF6 GATAD2B PTPN11 CD63 KRAS TXNDC5 EIF3F PTCD3 RPL27 SACM1L TNXB ACBD3 GLUL SNX3 FNTA AK1 FAM177A1 PFDN6 LTA4H CSDE1 NUP160 RPS8 LAMC1 ALDH5A1 ARF1 CASP6 ACADVL CAPZA2 HMGB3 SRSF7 ACADM NDUFA5 NNMT ADRM1 MICAL1 YWHAE PDS5B STX7 PPP5C LRRC59 RANBP2 GET3 KRT18 FLNC GORAB CES1 VCAN HDAC1 MTCH1 POLDIP3 NDUFA13 FAM3C ACTR2 OPLAH HLA-C PAK1 AIMP1 RBM12B COPZ1 TIGAR OTUB1 PTPA ARL3 APOL2 EPX VCL C8B P4HA2 RPS7 TAGLN SON VDAC1 COX4I1 CPOX PTPRC SUGT1 ATXN10 RNASET2 UBXN1 MYEF2 TLN1 PRKAR1A LONP1 XRCC6 NAMPT PDXK PSMA4 UQCRQ HBD GSS SF3B2 NUBP2 PELP1 DDX6 PRTN3 SURF4 PRMT1 LETM1 TMPO GLRX3 GMPPA YME1L1 SAMHD1 ACSL3 TPSAB1 TJP1 RPL36A-HNRNPH2 PFN1 EGFR ALPL PTPN6 RHEB RRAD PPP1R10 SF1 PAWR HNRNPA0 NUCLEOLIN STAB1 SRSF2 MT-ND2 TIMM9 SQOR DHX36 TUBB4A CDC73 EPRS1 NUP54 STARD10 SMC3 NUP153 UFC1 AKR1A1 VPS45 PPHLN1 PYGL SCCPDH GSTM3 QPCT TRA2A S100A12 EIF4B MATR3 ATP5F1C CCT8 HMGCS2 THUMPD3 CRK TUBGCP2 PEBP1 ARRB1 LARS1 ABCF1 DEPTOR OSTF1 UTP18 JAGN1 RABGGTA MAPRE1 ACO1 NPM1 COMT TXNDC17 VBP1 SLC35B2 APOC2 RPS29 SLC25A1 ZMYM3 ATL2 ELMO2 LYPLA1 TSN RPS14 PSMC1 ANP32E FKBP2 SUB1 SLC3A2 UPF1 TCEA1 GART PBXIP1 LUZP1 SCO2 MAP2K1 ZCCHC12 HTRA1 RPL31 IVL RAB3GAP2 FKBP10 HEBP1 MTHFD1 PLEC EIF5 RPL18 PSMC2 RIDA KPNB1 ECM1 LMAN1 NME2 NACA CARS1 TGFB1I1 ATP6V1C1 TRAPPC4 ATP1B1 GOT1 SART1 SSR4 MYO6 SNRNP200 PTRH2 AIFM1 RABL6 PXDN MYO1F ECE1 DERL1 DUSP3 LIMS1 RBM39 PTBP3 MGLL SEL1L PICALM SUCLA2 HNRNPH3 TAPBP PLPP3 CSRP2 GLA ANXA7 RPL32 OCIAD2 PLD3 EIF3L PSMB4 ACAT1 PPIA SYMPK PRDX2 F12 NIPSNAP1 TSPO ALDH2 TAGLN2 STIP1 DTX3L GOLGA2 NDUFB7 BCL2L1 PTK7 SOD2 XPO1 PML CSTF2 ANXA6 PTK2 SCFD1 DNM1L AIMP2 HNRNPM ACAA2 CUTA RAB6A LIMCH1 NAA50 QNG1 ATP5PB PYCR3 KPNA1 NDRG1 CPQ PEX14 ENOPH1 FDXR CRABP2 NCSTN SERPINB9 TRAFD1 TBC1D24 CDH11 HSPD1 MYH14 AZGP1 H1-2 RETSAT YTHDF2 TXNDC12 RHOG S100A13 ERO1A PNP RRP9 MDH2 HADHB NUP98 CSNK2B WARS1 PRDX5 PAPSS2 AP1G1 GPD1L HAUS5 UNC45A COL4A1 HSD17B4 STT3B ILF3 PC AGO2 SEC23A PTPMT1 SNX27 FAM89B GALE FKBP1A HNRNPLL COL6A1 HMGA1 HNRNPC SNX2 GRHPR FNDC1 BKGD TUBG2 SNX5 CEMIP PSMD6 NUDT9 ANXA5 UBA2 LAGE3 ETF1 FBL OGA PBDC1 RPL34 CAMK1 HPX BAG2 RPL6 FGA GDI2 PGK1 SUMF2 DDRGK1 NCF4 APOB ALG12 TMEM109 RPS17 PSMA5 RPS3 CAPG HNRNPR DCTN2 MRE11 BPNT2 TSFM CIAO1 DBNL THEM6 SAR1A PDAP1 CORO1C APRT KYAT1 RPL23A SERPINA3 SAE1 COLGALT1 DAZAP1 STEAP4 GBA1 ARMC1 CYP2S1 PRKDC EPB41L2 CLPTM1L CSRP1 ARHGAP1 TMEM100 DENND11 GSTT2B DLST XRCC5 S100A16 PCYOX1 TMEM214 ERLEC1 RAB1B TMT1B CHID1 CX3CL1 PRPF19 RPL30 ME1 SIL1 GLO1 RALB CYB5A PSMC6 EFHD2 XPR1 DNAJA2 CLU ATIC SETD3 MRPS25 GOT2 PEA15 GET4 IDH1 AGL SUCLG1 VDAC2 LAMP1 BPNT1 CPM ALDH16A1 MYH10 PRDX6 ITPR3 HSPH1 TRAP1 AP1B1 FLNA APOD LTBP4 SMARCA5 NAPRT SLC25A11 CBR1 HAGH P3H2 SAA2-SAA4 NAPG ILF2 SAFB KHDRBS1 NARS2 CTSB C5 ABCE1 APOBEC3C NUP88 DECR1 ZC3H13 SNX8 KATNAL2 TXNRD1 DNAJC7 SPRR1A MTREX PSME1 USP5 DEF6 AK3 P4HB FBN1 ERBIN SLC2A3 TSNAX SFN DNAJC3 PPP1R12A FIS1 APOA2 RPL13A PRPF8 TM9SF3 WASF2 ADSS2 BUB3 DDAH2 SCOC HYOU1 EXOC2 G3BP1 NUDT5 BCLAF1 MFGE8 HMOX1 CCT6A BID LAMTOR1 RPL8 PCYT1A RAD23B STT3A GATD3 CTNNB1 ATP5F1D SHC1 MCCC2 RRBP1 PRODH NBAS AEBP1 NMT1 RPL13 CRYAB PPP6R3 HACD4 RPL7 HP1BP3 CTNNA1 SNTB2 PDLIM7 PHB1 CSK TXN PNPT1 HNRNPK EBNA1BP2 NUCKS1 COG4 CMAS EIF3I ERC1 ELAVL1 GYG1 HM13 PRPF3 UQCRC1 ALCAM ACSL5 COL6A3 BAG6 NSUN2 SNTB1 BAIAP2L1 NCF2 PHB2 RAP1GDS1 DCPH1 HCLS1 SEC24A H1-10 GLOD4 SARNP TMX1 HRG SNRPA HDHD5 CNDP2 TRIM33 CYB5B FHL2 CNPY2 SEPHS1 ATP11A LGALS9 OAS2 PLOD3 DNAJA1 TALDO1 RIOK1 ANPEP CKAP5 RHOC RPL4 FH PARVA CYC1 PSMA2 CRLF3 HSPA4 PRRC2A CDK2 CUL2 HUWE1 PLAA CNOT2 UAP1 AOC3 TIMM44 APOA4 TSLIG3B UGDH AFDN EDC4 RPP30 GNAI3 LANCL1 DLD USP9X ESYT1 SRSF9 CRKL VWA1 BZW1 SERPINH1 NAPA CHLSN NDUFS1 PURA REXO2 MYL6 DDX17 IPO5 IDH3A CPSF3 S100P TFG PDCD10 PLVAP ARFIP1 DDB1 LMO7 VASP ATP6V1A FOXK2 MYO1D CLTC SUMO2 C1QB SNAP29 LAMB2 ACSF2 TFRC CORO7 CDC37 ALDH7A1 EEA1 TUBA1B CS FDPS PPP4R1 HSP90AA1 AMBP CHMP2A RAB2A GALM PLA2G4A RPS28 PRKAR2A TBCD CTSS RCN1 MAPK3 SLC25A4 ELANE CRIP1 LSS TGM2 PEPD RIMOC1 COX6B1 TMED10 SCARB2 NASP RPS11 AQP3 NOP56 AMPD2 TPD52 HNRNPF EIF4A2 COPE TBL2 HSF1 SGPL1 GSTP1 CHCHD3 ACOT1 GSDMD ATP5PO SERINC1 RPL10 GALK2 SF3A1 PIP4K2A SERBP1 LAD1 RBM14 QPRT PYM1 VIM PCBP2 EIF2S2 HMGCL NARS1 UBA1 SERPINA1
Column: NIHMS1523294-supplement-12.xlsx-RA003_Protein-gene
Caption: range from minimal to maximal heterogeneity (Blokzijl et al., 2016; Makohon-Moore et al., 2017) (**Table S3**)

Genes (1559): ELANE PTMS PSMD5 AOC3 ABI1 PTER ARL2BP ITIH1 DCXR NAGK P4HA1 PA2G4 CACYBP THEM6 VDAC2 CNBP PCOLCE LUM COA3 GSTO1 RPL10 HNRNPL DNAJC10 ANK2 LAMA4 SHMT2 CRYAB PRXL2A MRPS26 DDX1 AIFM1 GNAS BRK1 TPM4 TMED2 C3 SMCHD1 PEBP1 GANAB PPP4R1 ARHGDIA CSNK2A3 PUF60 TUBGCP2 PDCD6 SLC35B2 SYNJ2BP-COX16 ATP6V1E1 CAT IAH1 HSPH1 EIF4A3 SNRNP70 TRA2B ZYX ASL DECR1 LGALS3BP MCU PFAS ATL3 RAP1B HADHA GALE A2M CASP4 TOP1 SPR GBP1 TRAFD1 PNP HBB RNF213 SRSF1 RSU1 PPL DCN HSPA9 ARCN1 CNOT1 ASPH ANXA11 GSTA1 PSMA5 GFUS ERP44 LMNB1 COL12A1 ADAR SEC24C EVPL SUCLG1 EARS2 ACOX1 CARHSP1 HP ACADVL ITIH2 TPR TNS1 PDXK DYNC1LI2 TAGLN2 SCAMP2 CYB5A HOPX SAA2-SAA4 IVD ATP2A2 CAPRIN1 SNX1 TCOF1 DNAJC3 RPL9 PRRC1 RAB1A GGH AGO1 AGR2 ICAM1 PSMD2 PELP1 EIF4G1 LAMP2 PGRMC1 TXNDC12 RPL11 EHD2 IMMT AK1 FBN1 RAP2B FN3KRP EIF4A1 SFN CCDC124 MATR3 SNRNP200 HSPA5 EML4 NDUFA13 GLS DDRGK1 ADRM1 NDUFS2 ARHGEF2 GPD1L SURF4 ANKFY1 IFI35 SF3B3 SAMHD1 ENO1 PNPT1 IGFBP4 TCP1 VIM PDP1 PSMB2 ENG IPO5 TSTD1 CLINT1 SNX2 IQGAP1 NAT10 TPM1 FBP1 OGN DEFA3 TIMCC RPL36A-HNRNPH2 DDX17 PON1 PFKL SET SLC25A1 NCBP1 ARPC4 NID2 RPL10A FKBP2 INF2 NAPA CFI SERPINB1 PGRMC2 PRKACA UBA1 RPLP1 UBAP2L MYH9 IPO7 AKR1A1 MYO1C CD59 AP1B1 BPGM LSS AFG3L2 COX4I1 TBXAS1 CISD3 SACM1L CLTA DKC1 DPP4 HNRNPA1 LYZ APEX1 GNB4 QNG1 CPSF7 ARPC1B TACSTD2 CNN2 PGLS RPL7 CNOT12 AP2B1 DDB1 H1-2 FARSB CTSH GLG1 NDUFS1 YWHAB UFL1 PHB2 HMGB3 PGK1 NAPSA CD47 MBOAT7 RPL6 CALR AK3 DSG2 CMBL EIF2AK2 SCP2 CSTF2 MRC1 RPS25 ISYNA1 SPTBN1 RIC8A PSMD13 KIF2A ASS1 VBP1 HNRNPM CLPTM1 STEAP4 HNRNPD ZCCHC12 ATP5MG HPX SNRPD2 HNRNPA0 IDH2 CORO1A OTUB1 VDAC3 HNRNPR EIF5B ISCU DDT CRLF3 UPP1 SNRPG COL4A2 TLN1 NAPG CSRP2 PABPC4 S100A9 GATD3 HSP90B1 XRCC6 CCAR1 HEXA ANKHD1 FAM3C TARS1 SCCPDH RPS3 ITGAM ACSL3 RPS3A PAK2 FDXR IRF2BPL HNRNPDL SFTPA1 CALD1 PSMD11 SPTLC1 HIP1 PALM2AKAP2 SORD DNM1L HM13 RPL19 LMNA PPP2R1A SLC25A4 ACAT1 ARHGAP1 STX7 KHSRP TPP2 PSMC3 PGD SYPL1 PRDX5 SERPINB9 SEC23A TGFBI TMED7-TICAM2 ESYT1 IDH3A HSP90AB1 CYC1 RPL32 XRCC5 ELMO1 SNCG GNPDA1 SUMO2 SERPING1 SQSTM1 G3BP1 LIMCH1 EMC1 HSPD1 SRRT YWHAZ RPL4 SH3KBP1 PDIA6 COPB2 AP3D1 SLC25A13 RAI14 UBA6 ANXA3 UQCRFS1 VARS1 FGB HDLBP RAB31 OAS3 RPL5 FAHD1 RAB25 PLAA RCC2 CAND1 RETN EEF1G ATP5PD PEPD FSCN1 PSMD14 HNRNPUL1 UAP1 GSTP1 ACAT2 GOLIM4 CAB39 ABCA3 CROCC PSMB9 ALDH1A1 USO1 CTBP2 TOP2A ARL3 YTHDF2 CNPY2 MYDGF RAD21 PSMD9 AGT SON FXR2 RARRES2 PIGR SSRP1 HSPA4 DDOST RPL31 DSTN MYH14 COL6A1 NADK2 ETFB HINT2 NEDD4L PDHA1 SERPINA3 TAF15 TUBA4A TSN ENO2 NNT STT3B GOT2 PSMD7 SEC24B MPST RTN3 AIMP1 FLNA RPS11 LSR SUSD2 SMC1A TJP1 MDH2 THUMPD1 QPRT S100A4 ILF3 RNASET2 MYH10 MAPRE1 SPTB RO60 PON2 ATP6V1A USP7 SDHA NUCKS1 F12 COMT EMILIN1 IGLL5 COX5B CFL1 HPRT1 SNTB1 GTF2I VCL HNRNPU LMAN1 F2 C4BPA GNA13 PLS3 TCEA1 APOH SRI FBL VASP P4HB COPZ1 LYPLA2 COL4A1 COL6A2 KANK2 HMGCL GC EMD MPC2 AEBP1 YWHAH ABHD12 EGFR EPCAM EML2 RTCA DPM1 COX7C PSMA1 GLO1 PDLIM5 PTPRC RSL1D1 CTTN EIF1AX SLC25A5 GART PFKP YWHAQ DDX21 NUP93 ALYREF UQCRH FMR1 SRSF3 GNB2 MSH2 LAMB3 CD14 MAT2A ALDH6A1 C5 ACTN1 CHCHD3 FKBP4 PGM1 PICALM CALM1 DCPS PPP1CA CSDE1 ALDH4A1 IFI16 MTA2 CRAT EIF3L ALDH2 PARK7 PLIN3 HSPG2 CPM NUP54 GPX4 LASP1 POR TM9SF3 CD44 RBM4B HSDL2 NSFL1C ATP5PB CTNND1 CFH CIAO1 RDX VCP ANP32A CTPS1 APOD SF3B1 SRP72 CA1 MYLK GMPPB COTL1 COPB1 TNXB RPL18 PPCS H2BC14 LTBP2 TNPO1 NRBP1 API5 DDX39B MYO6 HCLS1 MRC2 RPLP0 NUDT21 RPL12 PTMA EEF1B2 STAT3 SAP18 MPRIP AGL SEC22B RPL3 HSPB6 RALA MBNL1 SSBP1 SRSF7 TSFM PDIA5 HSPE1 TPD52 COL5A1 PFDN6 PDCD5 CASP1 PSMB6 CKAP4 BCAT2 CAMK1 CMPK1 UGP2 AGXT RALY MCM5 RPS14 TUBA1A SEC24A BAG3 HP1BP3 EFHD2 SAE1 OGDH TUBB LGALS1 TMX1 ITGB1 AGFG1 PHGDH S100A13 SLC25A11 ATIC DDX39A TBCA CCT5 NUCLEOLIN PPP2R2A SEC13 CCDC9 RPS9 EPRS1 ATP5PO TRIM33 NASP BTF3 TF AGRN PYGB IDI1 EIF3B VTN PTK7 PRTN3 SPTA1 RAB7A ACSL5 STAT6 NCBP2 BOLA2 PRKAG1 PPIB DYNC1H1 KRAS OAS2 TBC1D24 CPNE3 DCTN2 IDH1 ATP1A1 ATP2B4 RBMX GSS CIRBP PTPN6 BAG6 G6PD CAPN2 HNRNPA2B1 CAV1 PTPN23 HNRNPH1 ECM1 SPATS2L RPN2 MOGS VCAN TUBA1B COL1A1 LYPLAL1 HDGFL2 CDK5 THRAP3 JUP CYBB FMC1-LUC7L2 ALAD CORO1B LRRC59 BLVRA STING1 RAD50 RAB2A RPS2 DTYMK AGO2 SAR1B SEC31A DPYSL3 UQCRQ HAGH GSR TFG APRT WARS1 ACAA2 ITGA2 AARS1 ALOX5 TSPO ANPEP BST2 SUN1 RPL30 MAP4 LAD1 SFTPB CLIC6 ITIH4 PRKAR2A CTSZ SRSF2 PARP4 MYO1D QDPR F13A1 CS FH NIBAN1 GOLGA2 MAN2B1 GMPR2 BCAM HBA1 PGAM1 DDX19A MTCH2 RPL28 OCIAD2 MX1 P4HA2 CAP1 SRRM2 AQP3 NID1 SCPEP1 ECHS1 CAPZA2 TUBB4B CRIP1 PKM APEH LPP KIF1C SRSF11 SORBS1 MYOF NPEPPS C1QC ATP6V1G1 PKP3 C1R SMU1 RHOC CAPN1 ANXA5 VWA5A OPA1 RPN1 NUCB2 SERPIND1 ARF4 HNRNPK RBM8A PLEC GAK TARDBP SSB RPL18A GMFG UGGT1 RALB SAR1A GNG12 PURA GLUD1 CNP APOA2 ITGAV GPNMB AIP PPP5C CCT4 STIP1 BPNT1 NME2 COXFA4 PSMC2 MYH11 TP53I11 FGG PFDN5 SMC3 CHMP4B ISG15 MACROD1 PTGES3 TRMT112 ACTR2 ACTG1 MTHFD1 RPL15 ATP6V1B2 SLC25A6 SMS PSMB7 CAMP S100A6 PAICS PSMC1 LTF ALDH18A1 MAT2B ATP6V0A1 VDAC1 RTN4 NOP2 DSP LSM8 DPP3 SERPINH1 ATP5F1A ADK PPP2CB FKBP1A PRG2 TRRAP ENDOD1 TMEM100 IARS1 H1-5 AP2A2 RPL23 CYRIB PRDX4 LEMD2 RBM25 DNAJB2 GFPT1 TALDO1 SNRPA1 CSK ANXA6 CTSD AK2 AZGP1 CCT2 PCK2 ALDOC RAD23B PPA1 RPS10 NONO RTRAF ATXN2L STUB1 ZC3HAV1L BCLAF1 HNRNPH3 SLC2A1 PBDC1 LGALS3 RBP4 RPL14 SH3PXD2B RPS12 AP3B1 RPSA CRABP2 PSMA7 VPS29 PABPC1 SFPQ CNDP2 USP5 PRKCA PSME2 PSMD6 LRP1 NCSTN FMO5 NUP153 RPS27A HADH USP9X NDUFB11 CA2 ANXA2 TCERG1 YES1 TRIM25 APOA1 PON3 ACO2 CHMP2A BSG HNMT RAB6A EPHX1 PBXIP1 TFRC NAMPT TRIP6 APOB TTR SOD2 TGM2 PRDX1 DLST CNN1 FUBP1 TSNAX CLTC ATP5F1C LRPAP1 FARSA A1BG PTBP3 PTBP1 SSR4 ADH1B GIMAP4 RAB11B SLC25A10 RPS19 GMPPA LONP1 PRPF6 IST1 ALOX5AP LAP3 NDUFA9 GAPDH PLXNB2 NSUN2 HEBP1 MYO1F ANXA7 CYB5R3 RPS18 GAA ALCAM NEXN SEC24D PSMD1 UQCRC2 SFXN1 CPT2 IARS2 MACF1 CSTB FGA TRIM28 ERGIC1 DCPH1 ANP32E EIF3I SF3B2 HTRA2 GORASP2 AHCY DNAJA2 BRIX1 IGFBP3 HNRNPA3 FKBP5 PSMC4 ACTR3 CRK PC PSMA6 MYL9 SERBP1 CAPG NRP1 HSD17B10 SPAG9 BZW2 PSME1 MLEC KIF5B PMPCA RPS13 TRMT61A MYL6 HSD17B12 QPCT TMT1B TAP2 SPTBN2 CORO1C UGDH DMBT1 ATP5MF-PTCD1 WDR1 AHCYL2 DDX6 RARS1 EIF3D PRPS1 RPS8 BPHL STAT5B UBE2L3 SCOC DCTN1 STX12 MAP1S TAGLN PCMT1 TMEM41A RAB8A GPX1 AP2S1 ABCE1 GDI2 MAPK1 KTN1 CAPZA1 TRA2A STOML2 ARFGAP2 NUMA1 EIF6 PCBP1 SRSF6 CES1 APP GPI MPO FLOT2 UTRN GRN PCNP UQCRC1 PTPN11 RPS5 ITGB2 YWHAG PDS5A HBD FBLN1 ECH1 SUCLG2 MAPK3 H1-10 CNN3 ALDOA SDHB SNRPN PTCD3 AMPD2 HK3 HFE CRKL SNRPD3 ARPC5 SEC16A TXNDC17 TUBG2 LARS1 TMEM109 DNAJC13 SLC3A2 REEP6 APOBR SYAP1 ORM1 PDIA3 ILKAP HADHB DNPH1 PPIA DYNLL1 H2AC6 TES CCDC51 PDIA4 NSF HIP1R DTX3L LAMA5 AHNAK CCT6A MACROH2A1 SERPINF1 AZU1 SPTAN1 SCFD1 NIT2 RUVBL2 GLOD4 EIF3H FBP2 HMOX1 FAF2 TUFM CIB1 CP LMCD1 CSE1L CRYZ KPNA3 FLII NAPRT PRKCSH DHX9 HINT1 CANX RPL34 DIABLO ATP6V1H CKB EFTUD2 ATL2 PCNA KRT18 FBLN5 PRPF8 IFIT1 ACBD3 TMEM205 PMPCB FBLN2 UFC1 BZW1 SUGT1 HTATIP2 PRKDC EPDR1 RNH1 KCTD12 HK1 PTGR1 PRDX3 CGN PARP1 LUC7L3 MCM7 ACSS1 HSD17B4 NCOA5 DDX3X PSMB8 PDS5B VAPB DDX24 RBM39 APCS MSN APMAP DNM2 PDCD4 FUBP3 CUL4B LIMA1 PFDN2 WDR18 CAD NPM1 SNX27 DPYSL2 DDX5 DOK1 SLC2A3 UFM1 LCP1 SLC25A3 STOM ARPC2 JAGN1 MAGOH ARF1 FTH1 UBE2N NDUFV1 DAP RPLP2 RPS23 CTBP1 ASAH1 TYMP TM9SF2 EIF4E PPA2 NUDCD2 EZR DBNL SOD3 SBDS HUWE1 GOT1 RAB5C PSMB5 GIMAP1 YWHAE OAT FUCA1 GAPVD1 PRPF19 UBA5 FNTA RPL7A KPNB1 TXN UNC45A KHDRBS1 CAPZB ARFGAP3 MAP7 NES LAMP1 KPNA1 NIBAN2 TJAP1 COL14A1 SERPINA1 RPS16 FLNC SCRN1 LPA OXSR1 C4A PHB1 CTSG DUSP3 XPO1 FBLIM1 EIF3E DPT BAG2 CLU COASY C9 EIF2S2 ANXA4 CYP2S1 STAT1 UBA3 HDGF IQGAP2 LAMB2 TPP1 BGN YARS1 CDC5L TPSAB1 ZC3HAV1 TBCB NNMT ELAVL1 MAOA PMVK SCRIB STMN2 RPL24 EEA1 EIF5A MFAP1 NAP1L4 H1-0 SF3A1 LTA4H PPP3CC LBR KNG1 CYFIP1 PHF5A SERPINB6 EPX DLD TMEM43 CAPNS1 SCAMP3 UBE2M PYCR1 PARVA ERP29 EPPK1 ACOT9 SOD1 ALDH7A1 LYPLA1 RBM10 ACTN4 GSTM3 DIAPH1 DES SERF2 PSMD12 COL1A2 RAC2 KIAA1217 ALDH3A2 PDLIM7 BID RAB14 RBM14 ABHD14B RUFY1 TRAP1 CPT1A RPL23A DDAH1 AMBP PSMA4 SUCLA2 CTSS SLTM EEF2 RCN2 SPINT2 TBL2 PSMB3 SLC25A24 PML NUCB1 PDHB NDUFS3 COX7A2 FASN PSAP ACTL6A SLIRP ARL8B LRRC47 CPS1 MIF TRAM1 EIF5 ATP5F1D SLC75A1 PAFAH1B3 HSD17B11 VWF CCT3 ANKRD22 FN1 PDCD6IP OSBP SYNCRIP IFI30 AP1G1 ANXA1 SELENBP1 NPLOC4 DLG1 DEK EEF1D SLC4A1 LRG1 RAN ETFA CCT7 GLUL TP53BP1 SARNP CD163 SHMT1 SFXN3 OXCT1 SMARCE1 RPS6 RNPEP ILF2 SERINC1 LARP1 SLC12A5 PSMC6 DHX15 HNRNPAB SND1 CTNNB1 LAMC1 CUTA UPF1 TMT1A DARS2 ERAP1 PITPNB EIF3C PSMA2 COPG1 ITPR3 ACADM TMPO ATP5IF1 GALK1 EIF4A2 NCK1 SRSF9 SHC1 SAFB RANBP1 CLIC2 CBR1 AKR1B1 GNB1 FAM120A PACSIN2 MDH1 PYGL ARHGDIB SNX12 NUDC DDAH2 BKGD U2AF2 LDHA RPS6KA3 CCT8 DNAJA1 SNX3 ACO1 HNRNPC UBA2 MNDA HSP90AA1 PRELP ATAD3A PRDX2 LMNB2 PRDX6 CSRP1 LRPPRC ZCCHC8 SNX6 PLG POLDIP3 LMO7 RAB11FIP2 DARS1 RAB10 PFN1 STRAP S100A11 CHD4 NCLN AGPS MMP9 CPVL NOP56 S100A16 LXN AKR7A2 LPCAT1 TPT1 WFS1 RHOG PLXDC2 ATP6V0D1 HACD3 H4C1 CFB UBA52 TECR GNAI2 NANS SEC61A1 PCBP2 NARS1 RPS29 PCYT1A EIF4B SF3A3 ARFIP1 STMN1 PSMD3 CLIC1 TPD52L2 FLNB AP2A1 ETHE1 COPS6 CCDC6 PPM1G IMPDH2 TNC HIBCH FABP3 RUVBL1 MCM6 RPS4X SEC23B CDC42 HSPA1B ACTR1A IRF2BP2 PCYOX1 SUN2 LDHB TPI1 STT3A RANBP2 GPD2 ITGA3 PPBP EDF1 CALU AK4 RPL13 RPS7 ORM2 HLA-A FCHO2 HSPA6 RPL8 SRP9 CD55 MVP AHSA1 ATP5F1B CTNNA1 AP2M1 HNRNPF GBE1 GSTT2B ACLY VAMP8 COLGALT1 DPP7 ATP13A1 ILK BABAM1 SNTB2 SIL1 GGCT ACSL1 TKT PSMC5 GRPEL1 MAP2K1 EFEMP1 ME2 GRB2 NUP210 OLA1 UCHL1 HYOU1 TIMM50 TXNDC5 ACTA1 GSPT1 PNN SMARCC2 ARL1 FABP1 PLOD1 COPA PARP9 EIF3A EPN3 PRKCZ HSPB1 RRBP1 RPRD1B PLIN2 HSPA8 CERS2 CPNE1 ALDH9A1 EIF4H H2AC21 S100A8 VPS35 CYB5R1 COL6A3
Column: NIHMS1523294-supplement-12.xlsx-RA004_Protein-gene
Caption: range from minimal to maximal heterogeneity (Blokzijl et al., 2016; Makohon-Moore et al., 2017) (**Table S3**)

Paper: PMC6461561 (part 3 of 5)
